Source: Rummagene, which extracts columns of genes from supplementary tables. Genes are given as human symbols even where the study used another organism, and not in the table's order.

Genes (7): SIRT1, SIRT3, SIRT6, SIRT4, SIRT7, SIRT2, SIRT5
Column: ijms-24-01532.nxml--Name
Caption: people with RA [17]. The role of SIRTs in rheumatoid arthritis is summarized in **Table 1**  The role of sirtuins in rheumatoid arthritisSIRT1SIRT2SIRT3SIRT4SIRT5SIRT6SIRT7

Paper: PMC9864987
